Source: Rummagene, which extracts columns of genes from supplementary tables. Genes are given as human symbols even where the study used another organism, and not in the table's order.

Genes (162): ACOT4, ADCY10, ADCY6, ALOX12, ANXA1, ANXA2, ANXA3, ANXA5, ANXA6, APOE, APP, BMP4, CACNA1C, CACNA1S, CACNA2D1, CACNA2D3, CACNB3, CACNG6, CALML4, CALML5, CAMK1G, CAMK2D, CAMK2G, CAMKK2, CBL, CCND1, CD44, CDKN1A, CELF2, CISH, CREB3, CREB3L2, CREB3L4, CRHR1, CRK, CST3, CXCL12, CYP11A1, CYP17A1, CYP19A1, CYP2C18, CYP2C9, CYP2S1, CYP4F22, CYP7B1, EDNRB, EEF2K, EGR1, ELOVL2, ELOVL6, EPAS1, EREG, F2, F2R, FGF2, FOS, FOXO3, GABBR1, GCK, GGT7, GNAI1, GNAQ, GNAS, GNG2, GPX1, GPX3, GPX7, GPX8, HACD1, HACD2, HACD3, HBEGF, HLA-A, HMOX1, HSD11B1, HSD11B2, HSD17B1, HSD3B2, HSPA1B, HSPA6, IGSF8, IL1B, INS, IRAK3, IRF1, IRF9, ITGA2, ITPR1, ITPR2, JUN, KCNJ14, KCNJ2, KLF2, LEP, LHB, MAP2K5, MAP3K1, MAP3K14, MAPK14, MAPK9, MFGE8, MMP2, MYLK, NAMPT, NFKB1, NOS2, NPR1, NQO1, NR3C2, NR5A2, P2RX4, P2RY2, PARD3B, PDCD4, PDPN, PLA2G12B, PLA2G4A, PLAAT3, PLB1, PPARG, PRKAB2, PRKAG2, PRKCA, PRKCB, PRKCD, PRKCE, PTGES, PTGFR, PTGS2, RAP1B, RAP2B, RAPGEF3, RPS6, RPS6KA5, RYR2, S100A10, S100A8, SCD, SFRP1, SHC3, SLCO2A1, SOCS1, SOCS6, SOX4, SRC, SRD5A1, STAT3, STAT5A, STAT5B, STS, TECR, TGFB1, TGFB2, TGFB3, TIMP1, TNFRSF11A, TNFRSF1A, TOLLIP, TRPA1, TRPM2, WNT3A, WNT5A
Column: 12864_2019_6044_MOESM3_ESM.xlsx-Final-Unnamed_1
Caption: steroid hormone biosynthesis, prostaglandin (PG) metabolism, signaling and transport are shown in Additional file **3**  Table S3. DEGs involved in signaling pathways of maternal recognition of pregnancy. (XLSX 431 kb)

Genes (114): AASS, ABCB7, ABCD1, ADH4, AIFM1, AMER1, AMMECR1, APOO, ATP6AP1, BCAP31, BDH2, BRCC3, C1GALT1C1, CA8, CDC42EP4, CHM, COL4A5, CSTF2, CUL4B, CYP51A1, DDX3X, DKC1, DMD, EDA, EIF1AX, EIF1AY, EIF2S3, ENOX2, ERAS, ERCC6L, FAM3A, FAM50A, FUNDC1, FUNDC2, G6PD, GNL3L, GPC4, HOOK1, HSD17B10, HSD17B14, HTATSF1, IDH3G, IKBKG, KDM5C, KDM6A, KIF5C, KLHL15, LAGE3, LAMP2, LAS1L, LDOC1, MAPT, MBTPS2, MGST1, MMP14, MPP1, MROH6, MTM1, MTMR1, MTMR8, NAA10, NAA11, NALF2, NDNF, NDUFA1, NKAP, NLRP1, NTRK2, PDHA1, PDZD4, PHF6, PIGA, PLA2G2F, PLEKHA4, POLA1, PSMD10, RAB9A, RBMX2, REPS2, RNF113A, RPL10, RPL39, RPS4X, RPS6KA3, SLC10A3, SLC25A43, SLC25A5, SMC1A, SPHK1, SSR4, STAG2, TAB3, TAF1, THOC2, TIMM8A, TIMP3, TMEM164, TNNI3, TRAPPC2, TSR2, TXLNG, UBE2A, UBL4A, USP9X, UTP14A, VAMP7, VBP1, VMA21, VSIG1, WDR45, ZBTB33, ZFP37, ZFX, ZIC3
Column: 12864_2019_6044_MOESM5_ESM.xlsx-d08-Ssc_symbol
Caption: At an FDR of **5**  Table S5. DEGs between female and male embryos on Day 8, 10, and 12, respectively. (XLSX 68 kb)

Genes (10): BRCC3, CYP51A1, DDX3Y, EIF2S3, FUNDC2, MMP14, NTRK2, RPS4X, TIMP3, ZFY
Column: 12864_2019_6044_MOESM5_ESM.xlsx-d08-Alias
Caption: At an FDR of **5**  Table S5. DEGs between female and male embryos on Day 8, 10, and 12, respectively. (XLSX 68 kb)

Genes (119): AASS, ABCB7, ABCD1, ADH4, AIFM1, AMER1, AMMECR1, APOO, ATP6AP1, BCAP31, BDH2, BRCC3, C1GALT1C1, CA8, CDC42EP4, CHM, COL4A5, COX7B, CSTF2, CUL4B, CYP51A1, DDX3X, DDX3Y, DHRSX, DKC1, DMD, EDA, EIF1AX, EIF1AY, EIF2S3, ENOX2, ERAS, ERCC6L, FAM3A, FAM50A, FUNDC1, FUNDC2, G6PD, GNL3L, GPC4, HCCS, HOOK1, HSD17B10, HSD17B14, HTATSF1, IDH3G, IKBKG, KDM5C, KDM6A, KIF5C, KLHL15, LAGE3, LAMP2, LAS1L, LDOC1, MAPT, MBTPS2, MMP14, MPP1, MROH6, MTM1, MTMR1, MTMR8, NAA10, NAA11, NALF2, NDNF, NDUFA1, NKAP, NTRK2, PDHA1, PDZD4, PHF6, PIGA, PLA2G2F, PLEKHA4, POLA1, PSMD10, RAB9A, RBMX2, REPS2, RNF113A, RPL10, RPL39, RPS4X, RPS6KA3, S100A16, SLC10A3, SLC25A43, SLC25A5, SMC1A, SPHK1, SPIN2B, SSR4, STAG2, TAB3, TAF1, THOC2, TIMM8A, TIMP3, TMEM164, TNNI3, TRAPPC2, TSR2, TXLNG, UBE2A, UBL4A, USP9X, USP9Y, UTP14A, VAMP7, VBP1, VMA21, VSIG1, WDR45, ZFP37, ZFX, ZIC3, ZRSR2
Column: 12864_2019_6044_MOESM5_ESM.xlsx-d08-Hsa_symbol
Caption: At an FDR of **5**  Table S5. DEGs between female and male embryos on Day 8, 10, and 12, respectively. (XLSX 68 kb)

Genes (22): ABCD1, BCAP31, EIF1AY, EIF2S3, FAM3A, FUNDC2, HTATSF1, IDH3G, IGF1, IMPA1, KDM6A, MPP1, MTM1, MTMR1, NDUFA1, RPL10, SH3PXD2A, SSR4, USP9X, VAMP7, VMA21, ZFX
Column: 12864_2019_6044_MOESM5_ESM.xlsx-d10-Ssc_symbol
Caption: At an FDR of **5**  Table S5. DEGs between female and male embryos on Day 8, 10, and 12, respectively. (XLSX 68 kb)

Genes (25): ABCD1, BCAP31, DDX3Y, EIF1AY, EIF2S3, FAM3A, FUNDC2, HTATSF1, IDH3G, IGF1, IMPA1, KDM6A, MPP1, MTM1, MTMR1, NDUFA1, RPL10, SH3PXD2A, SSR4, USP9X, USP9Y, VAMP7, VMA21, ZFX, ZRSR2
Column: 12864_2019_6044_MOESM5_ESM.xlsx-d10-Hsa_symbol
Caption: At an FDR of **5**  Table S5. DEGs between female and male embryos on Day 8, 10, and 12, respectively. (XLSX 68 kb)

Genes (33): AHCTF1, BCAP31, CCDC24, CENPX, CHORDC1, CRABP2, CTSD, CYP17A1, DEPDC1, DNASE1L1, EIF1AY, EMD, EVPL, FAM3A, FAM50A, GDI1, IKBKG, KIF19, KNL1, LAGE3, MIGA1, PLD2, POPDC1, RHOV, RPL10, SLC39A6, SMC2, TMED5, TNC, TRAP1, UBL4A, VPS28, ZNF146
Column: 12864_2019_6044_MOESM5_ESM.xlsx-d12-Ssc_symbol
Caption: At an FDR of **5**  Table S5. DEGs between female and male embryos on Day 8, 10, and 12, respectively. (XLSX 68 kb)

Genes (39): AHCTF1, BCAP31, CCDC24, CHORDC1, CRABP2, CTSD, CYP17A1, DDX3Y, DNASE1L1, DUSP15, EIF1AY, EIF2S3, EVPL, FAM3A, FAM50A, GDI1, IKBKG, KIF19, KNL1, LAGE3, MIGA1, PLD2, POPDC1, RHOV, RPL10, RPS6, S100A16, SLC39A6, SMC2, TMED5, TNC, TRAP1, UBL4A, USP9X, USP9Y, VPS28, ZFX, ZNF146, ZRSR2
Column: 12864_2019_6044_MOESM5_ESM.xlsx-d12-Hsa_symbol
Caption: At an FDR of **5**  Table S5. DEGs between female and male embryos on Day 8, 10, and 12, respectively. (XLSX 68 kb)

Genes (1025): A1CF, A2ML1, ABCA7, ABCC6, ABCG4, ABHD14B, ABHD15, ABI2, ABLIM1, ACOD1, ACP2, ACP5, ACSF2, ACSL5, ACSS3, ACTA2, ADAMTS1, ADAMTS5, ADAMTS9, ADAMTSL1, ADAP2, ADCY6, ADD1, ADD3, ADRA1B, AEBP1, AFMID, AGBL2, AGPAT1, AHSG, AK4, ALDH18A1, ALDH1A3, ALDH1L1, ALDH9A1, ALPK2, ALPL, AMIGO2, AMOTL1, AMPD2, ANGPT2, ANK2, ANKH, ANKRD53, ANKS4B, ANO10, ANO8, ANPEP, ANXA2, ANXA3, ANXA8, AOAH, APLP1, APLP2, APOA1, APOE, APOH, APOM, AQP5, ARHGAP23, ARHGAP26, ARHGDIG, ARHGEF10, ARHGEF2, ARHGEF28, ARID5B, ARL13B, ARMC2, ARRB2, ARRDC4, ASAP1, ATF3, ATG16L2, ATG2A, ATP2A3, ATP6V0D2, ATP6V1B1, ATRNL1, B2M, B4GALT7, BACE1, BAIAP2L2, BCAP29, BCAS1, BCHE, BCL3, BCL9, BGN, BHLHA15, BHLHE40, BLVRA, BMAL2, BMP1, BMP4, BMP7, BRICD5, BST2, C1QL4, C1R, C1S, C2CD4B, C3, CA12, CABLES1, CACNB3, CADPS2, CALHM6, CALML4, CARD10, CARD19, CARHSP1, CASP7, CASTOR1, CAV2, CAVIN1, CAVIN3, CAVIN4, CBX6, CCDC106, CCDC149, CCDC15, CCDC170, CCDC191, CCDC28B, CCDC30, CCDC42, CCDC82, CCER2, CCL11, CCN2, CD109, CD151, CD247, CD276, CD320, CD44, CD55, CD99L2, CDA, CDC14B, CDC42EP2, CDC42EP4, CDCA7L, CDH16, CDH17, CDH2, CDH6, CDKL5, CEACAM1, CERCAM, CERS4, CES1, CFAP299, CFAP45, CFAP69, CFB, CFD, CFP, CGNL1, CGREF1, CH25H, CHRD, CHSY1, CIDEC, CKAP4, CLBA1, CLCN2, CLIC6, CLIP2, CLMN, CLMP, CLU, CNKSR2, CNN1, CNNM2, COBL, COL12A1, COL17A1, COL21A1, COL23A1, COL26A1, COL4A1, COL4A2, COL4A5, COL7A1, COLEC12, COPZ2, COQ8A, CPLANE1, CPN1, CPNE2, CPXM1, CREB3L2, CREB3L3, CRTC3, CRYAB, CRYM, CSPG5, CSRP1, CTSV, CUL7, CYBRD1, DAAM2, DAB1, DCDC2, DDAH1, DDR2, DDX60, DECR1, DENND11, DENND2A, DENND2B, DEPTOR, DES, DGKE, DHCR7, DIP2A, DIRAS2, DIXDC1, DKK3, DNAJC22, DNASE1L2, DNTT, DOP1B, DRC12, DRC9, DRD4, DSE, DST, DUSP1, DUSP22, DUSP9, DYNLT3, EBPL, ECE1, ECHDC2, EDAR, EDNRB, EEPD1, EFCAB7, EFEMP2, EFHD1, EGFL8, EGFLAM, EHF, EHHADH, EIF4E3, EIF4G3, ELMO1, ELOVL2, EMB, EMP3, ENG, ENTPD1, EPB41L2, EPB41L4A, EPHB4, EPHB6, EPHX1, EPS8L3, ERGIC1, ERICH3, ERICH5, ESM1, ESPN, ETNPPL, EVA1A, F2, F3, FAM107B, FAM111A, FAM114A1, FAM117B, FAM124A, FAM13A, FAM167A, FAM174B, FAM184A, FAM20A, FAM20C, FAM89A, FARP2, FAS, FAXDC2, FBLN1, FBLN2, FBXL2, FBXL4, FBXO24, FBXO32, FBXW5, FCGRT, FCHO1, FCHSD1, FETUB, FGF10, FGFR3, FIGNL2, FIZ1, FKBP10, FKBP7, FLRT3, FLVCR1, FMNL3, FMO5, FMOD, FN1, FNDC10, FOS, FOXA2, FOXA3, FOXJ1, FOXO4, FOXQ1, FREM2, FRMPD3, FRS2, FTCD, FUT4, FXYD3, FXYD6, FYB2, FZD1, GALNT12, GALNT15, GALNT18, GAMT, GATA1, GATA4, GATA5, GCHFR, GCK, GDI1, GDPD1, GEM, GGACT, GGT7, GHR, GJB1, GLIPR2, GLIS3, GNG11, GNG2, GNMT, GOLIM4, GPNMB, GPR173, GPR27, GPR39, GPRC5B, GPT, GPT2, GPX3, GPX8, GRAMD1B, GRB7, GREB1, GRK3, GSTO1, GUCY1B1, GUSB, GXYLT2, GZMA, HAAO, HABP2, HACD1, HAL, HAPLN1, HDAC7, HDGFL3, HECA, HEG1, HERPUD2, HESX1, HEYL, HHIP, HID1, HKDC1, HMGN3, HNF1B, HNF4A, HOPX, HOXB5, HOXB6, HSD11B1, HSPG2, HTRA4, HYAL1, HYAL3, HYI, HYKK, ICA1, IER3, IER5L, IFI30, IFI44L, IFI6, IFITM1, IFNGR1, IFNGR2, IFT22, IFT25, IFT80, IFT81, IGF1, IGF2, IGFBP2, IGFBP6, IGFBP7, IGSF11, IGSF23, IGSF3, IGSF9, IHH, IL17RC, IL27RA, IL2RG, IL4R, IMPDH1, INAFM1, INPP5J, INSR, IRAK3, IRF1, IRF2, IRF7, IRF9, ISG15, ISG20, ISYNA1, ITGA2, ITGAL, ITGB3, ITGB6, ITGB8, ITIH4, JAG1, JAK3, KANK2, KCNAB3, KCNE1, KCNE3, KCNK6, KDELR3, KHDC3L, KHDRBS3, KIAA1614, KIDINS220, KIF12, KIF19, KIF9, KIRREL3, KLB, KLHDC8B, KLHL13, KLHL17, KLHL23, KLK5, KLK9, KRT10, KRT15, KRT6A, KSR2, LAMA1, LAMB1, LAMC1, LAPTM5, LAT2, LDHD, LDLRAD3, LDLRAP1, LEF1, LENG9, LGALS3, LGALS3BP, LGALS7, LGALS9, LHB, LHFPL3, LIMCH1, LMNA, LMO2, LMO4, LMTK3, LOXL4, LPAR6, LPIN1, LRFN1, LRFN3, LRP1, LRRC45, LRRC46, LRRC75A, LSS, LURAP1, LXN, LYZ, MAGEE2, MAGEH1, MAL, MAL2, MAML2, MAN1A1, MANBA, MAP3K5, MAP3K6, MAP6, MAP9, MAPRE3, MAST4, MBOAT1, MBOAT7, MCCD1, ME3, MEST, MET, MFGE8, MFHAS1, MFSD6L, MID1IP1, MINDY4, MLF1, MMP14, MMP2, MMP23B, MMP7, MOGAT2, MORN3, MOV10, MPDZ, MRC2, MSI2, MTARC1, MTARC2, MTSS1, MTTP, MUC1, MUC4, MVP, MX1, MXI1, MXRA7, MYH14, MYORG, MYRF, NADK2, NAPSA, NBL1, NCCRP1, NCKAP5L, NDP, NEBL, NECTIN4, NEDD9, NEURL2, NFIL3, NFKB1, NHERF2, NHERF4, NID2, NINJ1, NIPAL1, NKX2-8, NMB, NMRAL1, NNAT, NOG, NOS1, NOTCH2, NOTCH3, NOX4, NOXA1, NPEPL1, NPHP1, NPNT, NPR1, NR1H3, NR5A2, NRG1, NRG2, NRP2, NSUN7, NT5DC2, NUDT16, NUMBL, NUP62CL, NUPR1, ODAD4, OLFML3, OPTN, OSBPL5, OSMR, OSR2, OTUD5, OTULINL, P3H1, P3H4, P4HA1, P4HA3, P4HTM, PACC1, PAM, PAPPA, PAPSS2, PAQR5, PAQR7, PAQR8, PARM1, PARP14, PARP3, PCDH19, PCOLCE, PCP4L1, PCYOX1L, PDE4B, PDE4D, PDE6C, PDE9A, PDGFRA, PDK4, PDZK1, PDZK1IP1, PECAM1, PEG10, PFKFB4, PGA5, PGAP6, PGGHG, PHC1, PHF19, PHF21A, PHLDA1, PHLDB1, PHYHD1, PIK3IP1, PIR, PITPNM1, PJA1, PKHD1L1, PLA2G12B, PLA2G4A, PLAGL1, PLAT, PLAU, PLAUR, PLCE1, PLD1, PLD2, PLEKHG1, PLEKHG4B, PLEKHG5, PLEKHG6, PLK2, PLOD1, PLXNA2, PLXNB1, PNCK, PNRC1, POLI, PON2, PPDPF, PPIC, PPM1J, PPP1R12C, PPP1R14C, PPP1R3B, PPP1R3D, PPP2R3A, PPP2R5B, PPP4R4, PRCD, PREX1, PREX2, PRKD3, PRKG1, PRNP, PROC, PRPH, PRR15, PRRT1B, PRSS23, PRSS35, PRTFDC1, PRXL2A, PRXL2C, PSD3, PSMB10, PSME1, PSPH, PTAFR, PTGS2, PTH1R, PTPRD, PTPRN, PTPRZ1, PXDC1, PXDN, PYCR1, QPRT, QSER1, QSOX1, R3HDML, RAB27B, RAB34, RAB3A, RAP1GAP2, RAP2C, RAPGEF3, RASA4B, RASAL3, RASEF, RASGEF1B, RASSF10, RASSF2, RBBP8NL, RBMS2, RBP1, RBP4, RCN3, RDH10, RDH11, REC114, REEP1, REL, RELB, RELN, REM2, RFTN1, RFX2, RFX5, RGS19, RGS2, RHBDD2, RHBDF1, RHBDF2, RHBDL2, RHBG, RHOU, RHPN1, RIBC1, RIGI, RIN2, RND1, RNF125, RNF128, RNF152, RNF24, ROR1, RORA, RPL3L, RPS6KA5, RRAD, RRAS, RSAD2, RSPO1, RTN4RL1, RYR2, S100A10, S100A12, S100A2, S100A8, S100A9, S100B, S100G, SALL1, SALL3, SAMD5, SASH1, SBK1, SCMH1, SDC3, SEC23A, SELENON, SELL, SEMA3D, SEMA3G, SEMA4F, SEMA4G, SEMA6B, SEPTIN4, SERPINA1, SERPINB10, SERPINB2, SERPINB7, SERPINC1, SERPINF2, SERPING1, SERPINH1, SERTM2, SGIP1, SGSM2, SGSM3, SGTB, SH3BGRL, SH3RF2, SHF, SHISA2, SHISA9, SHOX2, SIPA1, SIRPA, SIX5, SKIDA1, SKP2, SLC13A3, SLC15A1, SLC16A1, SLC16A14, SLC16A3, SLC16A8, SLC17A9, SLC1A1, SLC1A3, SLC1A5, SLC26A1, SLC26A3, SLC27A2, SLC27A6, SLC29A1, SLC30A4, SLC35F2, SLC38A3, SLC38A5, SLC39A13, SLC39A5, SLC39A8, SLC41A3, SLC44A4, SLC45A4, SLC48A1, SLC4A7, SLC51A, SLC5A8, SLC67A1, SLC6A8, SLC7A9, SLC9A3, SMARCA1, SMKR1, SMLR1, SMPD1, SMTNL2, SNPH, SOCS1, SOD3, SPARC, SPEF1, SPIN2B, SPNS2, SPOCK2, SQLE, SRD5A1, SRPX, SSBP4, ST3GAL1, ST6GALNAC2, ST6GALNAC4, STAC, STAT1, STAT3, STAT5A, STAT5B, STC1, STEAP1, STEAP2, STEAP3, STON1, STOX1, STOX2, STX11, SULF2, SULT2A1, SUSD3, SYN1, SYNC, SYNPR, TAC1, TACC1, TAFA3, TAGLN, TAPBP, TAPBPL, TBC1D4, TBX20, TCHH, TCIM, TCP11, TCTN3, TEKT3, TENT5A, TENT5C, TF, TFF1, TFPI2, TFRC, TGFB2, TGFBI, THBS2, THPO, THY1, TICAM1, TIE1, TIMP1, TIMP2, TIRAP, TJAP1, TLCD4, TLR4, TM4SF1, TM4SF4, TM6SF2, TMC4, TMEFF1, TMEM106A, TMEM117, TMEM132A, TMEM176B, TMEM184B, TMEM231, TMEM237, TMEM243, TMEM35A, TMEM65, TMEM72, TMEM82, TMOD1, TNFRSF13C, TNFRSF1A, TNFRSF1B, TNFSF12, TNFSF9, TNK2, TNNT1, TNS2, TNS4, TNXB, TP53I13, TPBGL, TPM2, TPPP, TRAK1, TRAM2, TRIM14, TRIM16, TRIM2, TRIM25, TRIM47, TRIM56, TRIM8, TRIQK, TRPM8, TRPS1, TRPV6, TSC22D3, TSKU, TSPAN7, TSPYL4, TST, TTC13, TTC38, TTC39C, TTC7B, TTYH2, TUSC3, TUT4, UACA, UBA7, UBALD2, UBE2L6, UGT1A6, UGT8, UHRF1, ULK1, UNC45B, UNC5D, UPK3BL2, UROC1, USP18, USP35, USP51, VAMP1, VASN, VCAN, VIL1, VKORC1, VNN2, VPS37D, VSIG10, VSIR, VTN, VWCE, WDFY4, WDR19, WDR54, WFIKKN1, WNK4, WNT2B, WWTR1, XRRA1, YBX3, YDJC, YPEL3, ZBTB12, ZBTB38, ZBTB47, ZBTB8B, ZC3H12D, ZC3HAV1, ZCCHC24, ZDHHC8, ZNF133, ZNF185, ZNF25, ZNF34, ZNF35, ZNF462, ZNF512, ZNF516, ZNF536, ZNF629, ZNF662, ZNF704, ZNRF1, ZSCAN2, ZSCAN9
Column: 12864_2019_6044_MOESM1_ESM.xlsx-cluster1-Ssc_symbol
Caption: Based on the analysis of DEG (FDR 0.**1**)  Table S1. DEGs across the stages from porcine embryos on Day 8, 10, and 12, respectively. (XLSX 2707 kb)

Genes (100): ARHGEF2, C15orf61, C2CD4A, CA13, CALHM6, CARD19, CASTOR1, CAVIN1, CAVIN3, CAVIN4, CCDC3, CCN2, CD247, CD55, CERS4, CFAP45, CFD, CHST6, CSNK1E, CSTPP1, DECR1, DEPTOR, DNAJC25, DUSP1, ECE1, EDNRB, ENTPD1, ERLN, EXOSC6, FBXO32, FOXO4, GALNT15, GALNT18, GRK3, HACD1, HOXB9, HYKK, IFI27L2, IFI30, IGF2, IL4, IRF1, ITGA2, ITGB3, ITIH4, KRT13, LAMB2, LGALS7B, LRRC37A, LRRC75A, MAP3K5, MEST, MINDY4, MMP14, MMP2, MT-CYB, MT2A, MTARC2, MYORG, NADK2, NOS1, NOS1AP, P3H1, P3H4, P4HA1, PAGE4, PAPPA, PAQR7, PGGHG, PVR, RASA4, S100A12, S100G, SCHIP1, SELENON, SERPINH1, SERTM2, SLC1A1, SLC1A5, SLC29A1, SLC9A3, SPINK9, ST3GAL1, STEAP1, TACC1, TAPBP, TGFBI, TIMP1, TNFRSF1B, TNFSF12, TNK2, TNS2, TNXB, TSTD1, UNC45B, VCAN, VTN, ZNF396, ZNF709, ZSCAN9
Column: 12864_2019_6044_MOESM1_ESM.xlsx-cluster1-Alias
Caption: Based on the analysis of DEG (FDR 0.**1**)  Table S1. DEGs across the stages from porcine embryos on Day 8, 10, and 12, respectively. (XLSX 2707 kb)

Genes (1087): A1CF, A2ML1, ABCA7, ABCC6, ABCG4, ABHD14B, ABHD15, ABI2, ABLIM1, ACOD1, ACP2, ACP5, ACSF2, ACSL5, ACSS3, ACTA2, ADAMTS1, ADAMTS5, ADAMTS9, ADAMTSL1, ADAP2, ADCY6, ADD1, ADD3, ADRA1B, AEBP1, AFMID, AGBL2, AGPAT1, AHNAK, AHSG, AK4, ALDH18A1, ALDH1A3, ALDH1L1, ALDH9A1, ALPK2, ALPL, AMIGO2, AMOTL1, AMPD2, ANGPT2, ANK2, ANKH, ANKRD53, ANKS4B, ANO10, ANO8, ANPEP, ANXA2, ANXA3, ANXA8, AOAH, APLP1, APLP2, APOA1, APOE, APOH, APOM, AQP5, ARHGAP23, ARHGAP26, ARHGDIG, ARHGEF10, ARHGEF2, ARHGEF28, ARID5B, ARL13B, ARMC2, ARRB2, ARRDC4, ASAP1, ATF3, ATG16L2, ATG2A, ATP2A3, ATP6V0D2, ATP6V1B1, ATRNL1, B2M, B4GALT7, BACE1, BAIAP2L2, BCAP29, BCAS1, BCHE, BCL3, BCL9, BGN, BHLHA15, BHLHE40, BLVRA, BMAL2, BMP1, BMP4, BMP7, BRICD5, BST2, BTBD8, C11orf86, C11orf96, C11orf97, C15orf61, C15orf62, C19orf33, C1QL4, C1R, C1S, C1orf115, C1orf21, C2CD4A, C2CD4B, C2orf72, C3, C6orf52, CA12, CA13, CABLES1, CACNB3, CADPS2, CALHM6, CALML4, CARD10, CARD19, CARHSP1, CASP7, CASTOR1, CAV2, CAVIN1, CAVIN3, CAVIN4, CBX6, CCDC106, CCDC149, CCDC15, CCDC170, CCDC191, CCDC28B, CCDC3, CCDC30, CCDC42, CCDC82, CCDC92B, CCER2, CCL11, CCN2, CD109, CD151, CD247, CD276, CD320, CD44, CD46, CD55, CD99L2, CDA, CDC14B, CDC42EP2, CDC42EP4, CDCA7L, CDH16, CDH17, CDH2, CDH6, CDKL5, CEACAM1, CERCAM, CERS4, CES1, CFAP299, CFAP45, CFAP68, CFAP69, CFB, CFD, CFP, CGNL1, CGREF1, CH25H, CHRD, CHST6, CHSY1, CIDEC, CKAP4, CLBA1, CLCN2, CLIC6, CLIP2, CLMN, CLMP, CLU, CNKSR2, CNN1, CNNM2, COBL, COL12A1, COL17A1, COL21A1, COL23A1, COL26A1, COL4A1, COL4A2, COL4A5, COL7A1, COLEC12, COPZ2, COQ8A, COX8C, CPLANE1, CPN1, CPNE2, CPXM1, CREB3L2, CREB3L3, CRTC3, CRYAB, CRYM, CSNK1E, CSPG5, CSRP1, CSTPP1, CTSV, CUL7, CYBRD1, CYP26B1, CYP2C18, CYP2C19, CYP7B1, DAAM2, DAB1, DCDC2, DDAH1, DDR2, DDX60, DECR1, DENND11, DENND2A, DENND2B, DEPTOR, DES, DGKE, DHCR7, DIP2A, DIRAS2, DIXDC1, DKK3, DNAJC22, DNAJC25, DNASE1L2, DNTT, DOP1B, DRC12, DRC9, DRD4, DSE, DST, DUSP1, DUSP22, DUSP9, DYNLT3, EBPL, ECE1, ECHDC2, EDAR, EDNRB, EEPD1, EFCAB7, EFEMP2, EFHD1, EGFL8, EGFLAM, EHF, EHHADH, EIF4E3, EIF4G3, ELMO1, ELOVL2, EMB, EMP3, ENG, ENTPD1, EPB41L2, EPB41L4A, EPCIP, EPHB4, EPHB6, EPHX1, EPS8L3, ERGIC1, ERICH3, ERICH5, ESM1, ESPN, ETNPPL, EVA1A, F2, F3, FAM107B, FAM111A, FAM114A1, FAM117B, FAM124A, FAM13A, FAM167A, FAM174B, FAM184A, FAM20A, FAM20C, FAM89A, FARP2, FAS, FAXDC2, FBLN1, FBLN2, FBXL2, FBXL4, FBXO24, FBXO27, FBXO32, FBXW5, FCGRT, FCHO1, FCHSD1, FETUB, FGF10, FGFR3, FIGNL2, FIZ1, FKBP10, FKBP7, FLRT3, FLVCR1, FMNL3, FMO5, FMOD, FN1, FNDC10, FOS, FOXA2, FOXA3, FOXJ1, FOXO4, FOXQ1, FREM2, FRMPD3, FRS2, FTCD, FUT4, FXYD3, FXYD6, FYB2, FZD1, GALNT12, GALNT15, GALNT18, GAMT, GATA1, GATA4, GATA5, GCHFR, GCK, GDI1, GDPD1, GEM, GGACT, GGT7, GHR, GIMAP1, GJB1, GLIPR2, GLIS3, GLYAT, GNG11, GNG2, GNMT, GOLIM4, GPNMB, GPR173, GPR27, GPR39, GPRC5B, GPT, GPT2, GPX3, GPX8, GRAMD1B, GRB7, GREB1, GRK3, GSTM4, GSTO1, GSTP1, GUCY1B1, GUSB, GXYLT2, GZMA, H1-0, HAAO, HABP2, HACD1, HAL, HAPLN1, HAS2, HBA2, HDAC7, HDGFL3, HECA, HEG1, HERPUD2, HESX1, HEYL, HFE, HHIP, HID1, HKDC1, HLA-A, HMGN3, HNF1B, HNF4A, HOPX, HOXB5, HOXB6, HOXB9, HSD11B1, HSPG2, HTRA4, HYAL1, HYAL3, HYI, HYKK, ICA1, IER3, IER5L, IFI27L2, IFI30, IFI44L, IFI6, IFITM1, IFNGR1, IFNGR2, IFT22, IFT25, IFT80, IFT81, IGF1, IGF2, IGFBP2, IGFBP6, IGFBP7, IGSF11, IGSF23, IGSF3, IGSF9, IHH, IL17RC, IL27RA, IL2RG, IL4R, IMPDH1, INAFM1, INPP5J, INSR, IQCJ-SCHIP1, IRAK3, IRF1, IRF2, IRF7, IRF9, ISG15, ISG20, ISYNA1, ITGA2, ITGAL, ITGB3, ITGB6, ITGB8, ITIH4, JAG1, JAK3, KANK2, KCNAB3, KCNE1, KCNE3, KCNK6, KDELR3, KHDC3L, KHDRBS3, KIAA1614, KIDINS220, KIF12, KIF19, KIF9, KIRREL3, KLB, KLHDC8B, KLHL13, KLHL17, KLHL23, KLK5, KLK9, KRT10, KRT13, KRT15, KRT6A, KSR2, LAMA1, LAMB1, LAMC1, LAPTM5, LAT2, LDHD, LDLRAD3, LDLRAP1, LEF1, LENG9, LGALS3, LGALS3BP, LGALS7, LGALS9, LHB, LHFPL3, LIMCH1, LMNA, LMO2, LMO4, LMTK3, LOXL4, LPAR6, LPIN1, LRFN1, LRFN3, LRP1, LRRC37A, LRRC45, LRRC46, LRRC75A, LSS, LURAP1, LXN, LYZ, MAGED4B, MAGEE2, MAGEH1, MAL, MAL2, MAML2, MAN1A1, MANBA, MAP3K5, MAP3K6, MAP6, MAP9, MAPRE3, MAST4, MBOAT1, MBOAT7, MCCD1, ME3, MEST, MET, MFGE8, MFHAS1, MFSD6L, MID1IP1, MINDY4, MLF1, MMP14, MMP2, MMP23B, MMP7, MOGAT2, MORN3, MOV10, MPDZ, MRC2, MSI2, MT2A, MTARC1, MTARC2, MTSS1, MTTP, MUC1, MUC4, MVP, MX1, MXI1, MXRA7, MYH14, MYORG, MYRF, NADK2, NAPSA, NAT1, NBL1, NCCRP1, NCKAP5L, NDP, NEBL, NECTIN4, NEDD9, NEURL2, NFIL3, NFKB1, NHERF2, NHERF4, NID2, NINJ1, NIPAL1, NKX2-8, NMB, NMRAL1, NNAT, NOG, NOS1, NOS1AP, NOTCH2, NOTCH3, NOX4, NOXA1, NPEPL1, NPHP1, NPNT, NPR1, NR1H3, NR5A2, NRG1, NRG2, NRP2, NSUN7, NT5DC2, NUDT16, NUMBL, NUP62CL, NUPR1, ODAD4, OLFML3, OPTN, OSBPL5, OSMR, OSR2, OTUD5, OTULINL, P3H1, P3H4, P4HA1, P4HA3, P4HTM, PACC1, PAGE4, PAM, PAPPA, PAPSS2, PAQR5, PAQR7, PAQR8, PARM1, PARP14, PARP3, PCDH19, PCOLCE, PCP4L1, PCYOX1L, PDE4B, PDE4D, PDE6C, PDE9A, PDGFRA, PDK4, PDZK1, PDZK1IP1, PECAM1, PEG10, PFKFB4, PGA5, PGAP6, PGGHG, PHC1, PHF19, PHF21A, PHLDA1, PHLDB1, PHYHD1, PIK3IP1, PIR, PITPNM1, PJA1, PKHD1L1, PLA2G12B, PLA2G4A, PLAGL1, PLAT, PLAU, PLAUR, PLCE1, PLD1, PLD2, PLEKHG1, PLEKHG4B, PLEKHG5, PLEKHG6, PLK2, PLOD1, PLXNA2, PLXNB1, PNCK, PNRC1, POLI, PON2, PPDPF, PPIC, PPM1J, PPP1R12C, PPP1R14C, PPP1R2C, PPP1R3B, PPP1R3D, PPP2R3A, PPP2R5B, PPP4R4, PRCD, PREX1, PREX2, PRKD3, PRKG1, PRNP, PROC, PRPH, PRR15, PRRT1B, PRSS23, PRSS35, PRTFDC1, PRXL2A, PRXL2C, PSD3, PSMB10, PSME1, PSPH, PTAFR, PTGS2, PTH1R, PTPRD, PTPRN, PTPRZ1, PVR, PXDC1, PXDN, PYCR1, QPRT, QSER1, QSOX1, R3HDML, RAB27B, RAB34, RAB3A, RAP1GAP2, RAP2C, RAPGEF3, RASA4B, RASAL3, RASEF, RASGEF1B, RASSF10, RASSF2, RBBP8NL, RBMS2, RBP1, RBP4, RCN3, RDH10, RDH11, REC114, REEP1, REG3G, REL, RELB, RELN, REM2, RFTN1, RFX2, RFX5, RGS19, RGS2, RHBDD2, RHBDF1, RHBDF2, RHBDL2, RHBG, RHOU, RHPN1, RIBC1, RIGI, RIN2, RND1, RNF125, RNF128, RNF152, RNF24, ROR1, RORA, RPL3L, RPS6KA5, RRAD, RRAS, RSAD2, RSPO1, RTN4RL1, RYR2, S100A10, S100A12, S100A2, S100A8, S100A9, S100B, S100G, SAA1, SALL1, SALL3, SAMD5, SASH1, SBK1, SCMH1, SDC3, SEC23A, SELENON, SELL, SEMA3D, SEMA3G, SEMA4F, SEMA4G, SEMA6B, SEPTIN4, SERPINA1, SERPINB10, SERPINB2, SERPINB7, SERPINC1, SERPINF2, SERPING1, SERPINH1, SERTM2, SGIP1, SGSM2, SGSM3, SGTB, SH3BGRL, SH3RF2, SHF, SHISA2, SHISA9, SHOX2, SIPA1, SIRPA, SIX5, SKIDA1, SKP2, SLC13A3, SLC15A1, SLC16A1, SLC16A14, SLC16A3, SLC16A8, SLC17A9, SLC1A1, SLC1A3, SLC1A5, SLC26A1, SLC26A3, SLC27A2, SLC27A6, SLC29A1, SLC30A4, SLC35F2, SLC38A3, SLC38A5, SLC39A13, SLC39A5, SLC39A8, SLC41A3, SLC44A4, SLC45A4, SLC48A1, SLC4A7, SLC51A, SLC5A8, SLC67A1, SLC6A8, SLC7A3, SLC7A9, SLC9A3, SMARCA1, SMKR1, SMLR1, SMPD1, SMTNL2, SNPH, SOCS1, SOD3, SPARC, SPEF1, SPIN2B, SPINK9, SPNS2, SPOCK2, SQLE, SRD5A1, SRPX, SSBP4, ST3GAL1, ST6GALNAC2, ST6GALNAC4, STAC, STAT1, STAT3, STAT5A, STAT5B, STC1, STEAP1, STEAP2, STEAP3, STON1, STOX1, STOX2, STX11, SULF2, SULT2A1, SUSD3, SYN1, SYNC, SYNPR, TAC1, TACC1, TAFA3, TAGLN, TAPBP, TAPBPL, TBC1D4, TBX20, TCHH, TCIM, TCP11, TCTN3, TEKT3, TENT5A, TENT5C, TF, TFF1, TFPI2, TFRC, TGFB2, TGFBI, THBS2, THPO, THY1, TICAM1, TIE1, TIMP1, TIMP2, TIRAP, TJAP1, TLCD4, TLR4, TM4SF1, TM4SF4, TM6SF2, TMC4, TMEFF1, TMEM106A, TMEM117, TMEM132A, TMEM176B, TMEM184B, TMEM231, TMEM237, TMEM243, TMEM35A, TMEM65, TMEM72, TMEM82, TMOD1, TNFRSF10A, TNFRSF13C, TNFRSF1A, TNFRSF1B, TNFSF12, TNFSF9, TNK2, TNNT1, TNS2, TNS4, TNXB, TP53I13, TPBGL, TPM2, TPPP, TRAK1, TRAM2, TRIM14, TRIM16, TRIM2, TRIM25, TRIM47, TRIM5, TRIM56, TRIM8, TRIQK, TRPM8, TRPS1, TRPV6, TSC22D3, TSKU, TSPAN7, TSPYL4, TST, TTC13, TTC38, TTC39C, TTC7B, TTYH2, TUSC3, TUT4, UACA, UBA7, UBALD2, UBE2L6, UGT1A6, UGT2B17, UGT8, UHRF1, ULK1, UNC45B, UNC5D, UPK3BL2, UROC1, USP18, USP35, USP51, VAMP1, VASN, VCAN, VIL1, VKORC1, VNN2, VPS37D, VSIG10, VSIR, VTN, VWCE, WDFY4, WDR19, WDR54, WFIKKN1, WNK4, WNT2B, WWTR1, XRRA1, YBX3, YDJC, YPEL3, ZBTB12, ZBTB38, ZBTB47, ZBTB8B, ZC3H12D, ZC3HAV1, ZCCHC24, ZDHHC8, ZFTA, ZNF133, ZNF185, ZNF25, ZNF34, ZNF35, ZNF396, ZNF462, ZNF512, ZNF516, ZNF536, ZNF569, ZNF583, ZNF629, ZNF662, ZNF704, ZNF709, ZNRF1, ZSCAN2, ZSCAN9
Column: 12864_2019_6044_MOESM1_ESM.xlsx-cluster1-Hsa_symbol
Caption: Based on the analysis of DEG (FDR 0.**1**)  Table S1. DEGs across the stages from porcine embryos on Day 8, 10, and 12, respectively. (XLSX 2707 kb)

Genes (507): ABAT, ABCA12, ABCD3, ACAA1, ACACA, ACBD4, ACO1, ACOT6, ACP7, ACSL3, ACSL4, ACSS2, ACTA1, ACTN1, ACTR3B, ADAMTS13, ADARB1, ADGRL3, ADM, AFAP1L1, AGK, AGPAT2, AGPAT3, AGR2, AKAP7, AKR1E2, ALAS2, ALDH1B1, ALOX12, ALS2CL, AMACR, AMOTL2, ANK3, ANKRD33B, ANKRD44, ANO9, ANOS1, ANXA5, APOBEC2, ARHGAP24, ARHGEF15, ARHGEF37, ARSJ, AS3MT, ASB4, ASS1, ATG9B, ATL1, ATP11A, ATP2C2, ATP6V1G1, ATP6V1G3, ATP8B3, ATXN1, B4GALNT2, BASP1, BCAS3, BCAS4, BICDL1, BLTP3B, BLVRB, BOK, BPGM, BTBD2, BTG1, C4BPA, CACFD1, CACNA1C, CACNA2D3, CALCB, CAMK2G, CAMK4, CAMKK2, CARF, CAST, CAV1, CCBE1, CCKBR, CCN5, CD86, CDKN1B, CDKN1C, CELF2, CEP126, CHD3, CHIC1, CHPT1, CHRM4, CHRNA7, CHRNB4, CLCA1, CLCA2, CLCN4, CLEC2D, CLGN, CNDP1, CNR2, CPEB4, CPT1C, CRIPTO, CRISPLD2, CROCC2, CRYL1, CTDSPL, CTIF, CTSH, CTSZ, CXCL12, CYB5A, CYB5B, CYP11A1, CYP17A1, CYP19A1, DAB2, DBI, DCAF11, DDAH2, DDHD2, DDX43, DEF6, DHRS1, DHRS4, DHRS7, DKK1, DOCK11, DOCK4, DRAXIN, DSEL, DUSP5, DYNC1I1, DYNLL2, DYNLT1, EAF2, EEF2K, EEIG2, EFNB2, EGF, ELF5, ELOVL6, EML1, EMP1, EMP2, ENPP2, ENTPD5, EPHX3, ERBB4, ESYT2, ETS2, FAAP20, FABP3, FADS2, FAM131C, FAM149A, FAM171A2, FANCF, FBN2, FBXL16, FBXO15, FBXO48, FGB, FGF7, FGFRL1, FHIP1A, FIBIN, FILIP1L, FLVCR2, FOXO6, FOXRED2, FSIP2, FUCA2, GABBR1, GALNT4, GARNL3, GAS2, GCLC, GGCT, GKAP1, GLDN, GLRX2, GLRX5, GMPR, GNA15, GPAT3, GPD1L, GPR137B, GPR137C, GPR157, GPR37, GRAMD1C, GRHL3, GRINA, GRP, GRTP1, GSTA1, GSTZ1, GTF2A1L, HACD3, HEBP2, HECTD2, HES6, HIBCH, HOXA1, HPGD, HPS6, HSBP1, HSD11B2, HSD17B1, HSDL2, IDH1, IFITM3, IFNAR2, IFT43, IL17B, IL1B, IL1R1, IL1RAP, IL22RA1, IL24, IMPA1, INAVA, INPP1, INPP5A, INSIG1, INTS6L, IP6K3, IRF6, ITPKA, ITPRID2, IVD, IVNS1ABP, JPH4, KAT2B, KAZALD1, KCNA6, KCNC4, KCNJ2, KCNQ4, KIAA1217, KLF15, KLF6, KLRG2, KRT7, KRT80, KYAT1, LAMB3, LDB2, LIMK2, LIN28B, LIPE, LNX1, LPAR3, LPCAT1, LPL, LRATD1, LRIG2, LRIG3, LRRC20, LRRC3, LYRM1, LZTS1, MAB21L4, MAGI3, MALL, MAOB, MAP3K13, MAP4K4, MAPK8IP1, MBP, MCTP2, MCUB, MDH1, MDK, MEP1B, MGAM, MGLL, MGST1, MMP8, MOB3C, MOGAT1, MORC4, MSH5, MST1R, MTMR11, MTMR2, MTMR7, MTUS1, MYBPC3, MYH11, MYLIP, MYLK, MYO18B, MYO5B, MYOF, MYOM1, MYRIP, NAGK, NANOS1, NDNF, NEK3, NEK6, NEK7, NEK8, NENF, NEURL1B, NFAT5, NICN1, NIN, NINL, NMU, NOTCH1, NPAS1, NPR3, NR3C2, NRARP, NT5C3A, NTN1, OPHN1, OVGP1, P2RX4, P3H2, PABIR2, PAFAH2, PAOX, PAPLN, PAX2, PCYOX1, PDP1, PDPN, PDZD2, PEBP4, PELI1, PFKFB3, PGRMC1, PHACTR1, PHLDA3, PHTF2, PHYH, PIGR, PIK3AP1, PIK3C2B, PITPNA, PKD1, PKD2, PKIB, PKIG, PLAAT3, PLAC9, PLCD3, PLCG2, PLEKHO1, PLK5, PLPPR1, PLS1, PNPLA3, POR, PPP1R18, PRKAG2, PRKCH, PRKX, PRODH2, PRR9, PSTPIP2, PTER, PTGER4, PTGR1, PTK2B, PTK7, PTPRE, PTPRG, PYGL, QDPR, RAB25, RAB26, RAB3B, RABGAP1L, RABGGTA, RASAL2, RASGRF1, RASSF7, RCAN3, RDH16, RDX, RHBDL3, RHOBTB3, RIPK4, RNASE6, RSPH6A, RTKN2, RTN2, RUFY2, RUSC2, RXFP3, SACK1C, SATB1, SBSN, SCARA5, SCUBE2, SDR9C7, SECTM1, SERINC3, SERPINB5, SETDB2, SFXN3, SGCG, SGK1, SHB, SHISA3, SIAH1, SIM1, SLC16A11, SLC25A24, SLC25A28, SLC25A35, SLC25A37, SLC25A42, SLC26A6, SLC2A12, SLC2A13, SLC37A2, SLC38A1, SLC39A2, SLC46A2, SLC4A5, SLC6A12, SLC8A1, SLC9A2, SLC9A4, SLCO2B1, SMIM22, SMIM3, SMOC1, SMPDL3A, SMTN, SNURF, SOD1, SOX15, SPAM1, SPG21, SPHK1, SPIRE2, SPON1, SPTLC3, SRGAP2, SRGN, SRI, STAR, STMN2, STXBP1, SYNE3, SYTL4, TAGAP, TBXT, TCF21, TDRD6, TDRD7, TECR, TET1, TEX35, TGFB3, TGM1, TIPE3, TJP3, TLCD3A, TLE3, TLR6, TMC6, TMC7, TMCC3, TMEM134, TMEM158, TMEM170B, TMEM220, TMEM238, TMEM254, TMEM60, TNFAIP3, TNFRSF11A, TP53I3, TP53INP1, TP53INP2, TPBG, TPPP3, TRANK1, TRIM52, TRIM59, TRIM7, TSPAN12, TSPO, TSTD2, TTC9, ULK4, UNC5CL, UNC93A, VGLL1, VGLL3, VWA5A, VWA7, WDR64, WDR72, WDSUB1, WFDC1, WNT5B, WSB1, YIPF4, ZDBF2, ZDHHC1, ZNF608
Column: 12864_2019_6044_MOESM1_ESM.xlsx-cluster2-Ssc_symbol
Caption: Based on the analysis of DEG (FDR 0.**1**)  Table S1. DEGs across the stages from porcine embryos on Day 8, 10, and 12, respectively. (XLSX 2707 kb)

Paper: PMC6714402 (part 1 of 4)
